Paper: PMC12661646 (part 10 of 11)
Gene lists read by software from the paper's tables and supplementary files (Rummagene). Names were converted to human gene symbols, whatever the organism studied; row order is not kept.

Column: dmm-18-052290-TableS5.xlsx-Table_S9_related_to_Fig5H-Unnamed_446; dmm-18-052290-TableS6.xlsx-Table_S9_related_to_Fig5H-Unnamed_446; dmm-18-052290-TableS7.xlsx-Table_S9_related_to_Fig5H-Unnamed_446; dmm-18-052290-TableS8.xlsx-Table_S9_related_to_Fig5H-Unnamed_446; dmm-18-052290-TableS9.xlsx-Table_S9_related_to_Fig5H-Unnamed_446
Genes (5): ADTRP, COX7A1, CXCL5, DCP2, GLIS3

Column: dmm-18-052290-TableS5.xlsx-Table_S9_related_to_Fig5H-Unnamed_447; dmm-18-052290-TableS6.xlsx-Table_S9_related_to_Fig5H-Unnamed_447; dmm-18-052290-TableS7.xlsx-Table_S9_related_to_Fig5H-Unnamed_447; dmm-18-052290-TableS8.xlsx-Table_S9_related_to_Fig5H-Unnamed_447; dmm-18-052290-TableS9.xlsx-Table_S9_related_to_Fig5H-Unnamed_447
Genes (5): CES4A, NPDC1, PLXDC1, PPBP, UST

Column: dmm-18-052290-TableS5.xlsx-Table_S9_related_to_Fig5H-Unnamed_448; dmm-18-052290-TableS6.xlsx-Table_S9_related_to_Fig5H-Unnamed_448; dmm-18-052290-TableS7.xlsx-Table_S9_related_to_Fig5H-Unnamed_448; dmm-18-052290-TableS8.xlsx-Table_S9_related_to_Fig5H-Unnamed_448; dmm-18-052290-TableS9.xlsx-Table_S9_related_to_Fig5H-Unnamed_448
Genes (5): DCAKD, MTRF1L, PAQR4, PDLIM1, PLB1

Column: dmm-18-052290-TableS5.xlsx-Table_S9_related_to_Fig5H-Unnamed_449; dmm-18-052290-TableS6.xlsx-Table_S9_related_to_Fig5H-Unnamed_449; dmm-18-052290-TableS7.xlsx-Table_S9_related_to_Fig5H-Unnamed_449; dmm-18-052290-TableS8.xlsx-Table_S9_related_to_Fig5H-Unnamed_449; dmm-18-052290-TableS9.xlsx-Table_S9_related_to_Fig5H-Unnamed_449
Genes (5): CDCP1, DNMBP, FBXO9, GLRX, GNG3

Column: dmm-18-052290-TableS5.xlsx-Table_S9_related_to_Fig5H-Unnamed_450; dmm-18-052290-TableS6.xlsx-Table_S9_related_to_Fig5H-Unnamed_450; dmm-18-052290-TableS7.xlsx-Table_S9_related_to_Fig5H-Unnamed_450; dmm-18-052290-TableS8.xlsx-Table_S9_related_to_Fig5H-Unnamed_450; dmm-18-052290-TableS9.xlsx-Table_S9_related_to_Fig5H-Unnamed_450
Genes (5): COL9A1, ERLIN1, FYCO1, GPR151, SLC45A1

Column: dmm-18-052290-TableS5.xlsx-Table_S9_related_to_Fig5H-Unnamed_451; dmm-18-052290-TableS6.xlsx-Table_S9_related_to_Fig5H-Unnamed_451; dmm-18-052290-TableS7.xlsx-Table_S9_related_to_Fig5H-Unnamed_451; dmm-18-052290-TableS8.xlsx-Table_S9_related_to_Fig5H-Unnamed_451; dmm-18-052290-TableS9.xlsx-Table_S9_related_to_Fig5H-Unnamed_451
Genes (5): CDH23, DTX3L, GPLD1, MYSM1, MZT2A

Column: dmm-18-052290-TableS5.xlsx-Table_S9_related_to_Fig5H-Unnamed_452; dmm-18-052290-TableS6.xlsx-Table_S9_related_to_Fig5H-Unnamed_452; dmm-18-052290-TableS7.xlsx-Table_S9_related_to_Fig5H-Unnamed_452; dmm-18-052290-TableS8.xlsx-Table_S9_related_to_Fig5H-Unnamed_452; dmm-18-052290-TableS9.xlsx-Table_S9_related_to_Fig5H-Unnamed_452
Genes (5): DNALI1, EYA4, HENMT1, PPP1R3B, VSIR

Column: dmm-18-052290-TableS5.xlsx-Table_S9_related_to_Fig5H-Unnamed_453; dmm-18-052290-TableS6.xlsx-Table_S9_related_to_Fig5H-Unnamed_453; dmm-18-052290-TableS7.xlsx-Table_S9_related_to_Fig5H-Unnamed_453; dmm-18-052290-TableS8.xlsx-Table_S9_related_to_Fig5H-Unnamed_453; dmm-18-052290-TableS9.xlsx-Table_S9_related_to_Fig5H-Unnamed_453
Genes (5): BMPR1A, EXTL2, KLHL15, SOBP, TMEM41A

Column: dmm-18-052290-TableS5.xlsx-Table_S9_related_to_Fig5H-Unnamed_454; dmm-18-052290-TableS6.xlsx-Table_S9_related_to_Fig5H-Unnamed_454; dmm-18-052290-TableS7.xlsx-Table_S9_related_to_Fig5H-Unnamed_454; dmm-18-052290-TableS8.xlsx-Table_S9_related_to_Fig5H-Unnamed_454; dmm-18-052290-TableS9.xlsx-Table_S9_related_to_Fig5H-Unnamed_454
Genes (5): CFAP36, GBF1, HBS1L, RPL4, TKT

Column: dmm-18-052290-TableS5.xlsx-Table_S9_related_to_Fig5H-Unnamed_455; dmm-18-052290-TableS6.xlsx-Table_S9_related_to_Fig5H-Unnamed_455; dmm-18-052290-TableS7.xlsx-Table_S9_related_to_Fig5H-Unnamed_455; dmm-18-052290-TableS8.xlsx-Table_S9_related_to_Fig5H-Unnamed_455; dmm-18-052290-TableS9.xlsx-Table_S9_related_to_Fig5H-Unnamed_455
Genes (5): ADGRG6, SPRY1, SUFU, VSNL1, ZCCHC12

Column: dmm-18-052290-TableS5.xlsx-Table_S9_related_to_Fig5H-Unnamed_456; dmm-18-052290-TableS6.xlsx-Table_S9_related_to_Fig5H-Unnamed_456; dmm-18-052290-TableS7.xlsx-Table_S9_related_to_Fig5H-Unnamed_456; dmm-18-052290-TableS8.xlsx-Table_S9_related_to_Fig5H-Unnamed_456; dmm-18-052290-TableS9.xlsx-Table_S9_related_to_Fig5H-Unnamed_456
Genes (5): BCCIP, CNTNAP2, EPM2A, INTU, NOSTRIN

Column: dmm-18-052290-TableS5.xlsx-Table_S9_related_to_Fig5H-Unnamed_457; dmm-18-052290-TableS6.xlsx-Table_S9_related_to_Fig5H-Unnamed_457; dmm-18-052290-TableS7.xlsx-Table_S9_related_to_Fig5H-Unnamed_457; dmm-18-052290-TableS8.xlsx-Table_S9_related_to_Fig5H-Unnamed_457; dmm-18-052290-TableS9.xlsx-Table_S9_related_to_Fig5H-Unnamed_457
Genes (5): DHX57, FBXO8, LINGO2, MAP3K8, TBP

Column: dmm-18-052290-TableS5.xlsx-Table_S9_related_to_Fig5H-Unnamed_458; dmm-18-052290-TableS6.xlsx-Table_S9_related_to_Fig5H-Unnamed_458; dmm-18-052290-TableS7.xlsx-Table_S9_related_to_Fig5H-Unnamed_458; dmm-18-052290-TableS8.xlsx-Table_S9_related_to_Fig5H-Unnamed_458; dmm-18-052290-TableS9.xlsx-Table_S9_related_to_Fig5H-Unnamed_458
Genes (5): GOLT1A, LSM6, RNF43, SLC22A15, SLC29A1

Column: dmm-18-052290-TableS5.xlsx-Table_S9_related_to_Fig5H-Unnamed_459; dmm-18-052290-TableS6.xlsx-Table_S9_related_to_Fig5H-Unnamed_459; dmm-18-052290-TableS7.xlsx-Table_S9_related_to_Fig5H-Unnamed_459; dmm-18-052290-TableS8.xlsx-Table_S9_related_to_Fig5H-Unnamed_459; dmm-18-052290-TableS9.xlsx-Table_S9_related_to_Fig5H-Unnamed_459
Genes (5): ATP1A1, B4GAT1, LAMA4, RHOBTB3, WNT3

Column: dmm-18-052290-TableS5.xlsx-Table_S9_related_to_Fig5H-Unnamed_460; dmm-18-052290-TableS6.xlsx-Table_S9_related_to_Fig5H-Unnamed_460; dmm-18-052290-TableS7.xlsx-Table_S9_related_to_Fig5H-Unnamed_460; dmm-18-052290-TableS8.xlsx-Table_S9_related_to_Fig5H-Unnamed_460; dmm-18-052290-TableS9.xlsx-Table_S9_related_to_Fig5H-Unnamed_460
Genes (5): GALK1, LY86, RPL15, STK17A, TMEM169

Column: dmm-18-052290-TableS5.xlsx-Table_S9_related_to_Fig5H-Unnamed_461; dmm-18-052290-TableS6.xlsx-Table_S9_related_to_Fig5H-Unnamed_461; dmm-18-052290-TableS7.xlsx-Table_S9_related_to_Fig5H-Unnamed_461; dmm-18-052290-TableS8.xlsx-Table_S9_related_to_Fig5H-Unnamed_461; dmm-18-052290-TableS9.xlsx-Table_S9_related_to_Fig5H-Unnamed_461
Genes (5): ADORA1, FUT1, GALNT10, RASD1, TBX18

Column: dmm-18-052290-TableS5.xlsx-Table_S9_related_to_Fig5H-Unnamed_462; dmm-18-052290-TableS6.xlsx-Table_S9_related_to_Fig5H-Unnamed_462; dmm-18-052290-TableS7.xlsx-Table_S9_related_to_Fig5H-Unnamed_462; dmm-18-052290-TableS8.xlsx-Table_S9_related_to_Fig5H-Unnamed_462; dmm-18-052290-TableS9.xlsx-Table_S9_related_to_Fig5H-Unnamed_462
Genes (5): CHST1, CLASP2, COG5, MAN2A1, SMARCD2

Column: dmm-18-052290-TableS5.xlsx-Table_S9_related_to_Fig5H-Unnamed_463; dmm-18-052290-TableS6.xlsx-Table_S9_related_to_Fig5H-Unnamed_463; dmm-18-052290-TableS7.xlsx-Table_S9_related_to_Fig5H-Unnamed_463; dmm-18-052290-TableS8.xlsx-Table_S9_related_to_Fig5H-Unnamed_463; dmm-18-052290-TableS9.xlsx-Table_S9_related_to_Fig5H-Unnamed_463
Genes (5): DHX58, EIF5A2, PHYHD1, PTTG1, SEMA5A

Column: dmm-18-052290-TableS5.xlsx-Table_S9_related_to_Fig5H-Unnamed_464; dmm-18-052290-TableS6.xlsx-Table_S9_related_to_Fig5H-Unnamed_464; dmm-18-052290-TableS7.xlsx-Table_S9_related_to_Fig5H-Unnamed_464; dmm-18-052290-TableS8.xlsx-Table_S9_related_to_Fig5H-Unnamed_464; dmm-18-052290-TableS9.xlsx-Table_S9_related_to_Fig5H-Unnamed_464
Genes (5): CADPS, EFTUD2, FABP5, HMGCS1, LONRF3

Column: dmm-18-052290-TableS5.xlsx-Table_S9_related_to_Fig5H-Unnamed_465; dmm-18-052290-TableS6.xlsx-Table_S9_related_to_Fig5H-Unnamed_465; dmm-18-052290-TableS7.xlsx-Table_S9_related_to_Fig5H-Unnamed_465; dmm-18-052290-TableS8.xlsx-Table_S9_related_to_Fig5H-Unnamed_465; dmm-18-052290-TableS9.xlsx-Table_S9_related_to_Fig5H-Unnamed_465
Genes (5): GMPS, HLF, KDF1, NME5, PGAM2

Column: dmm-18-052290-TableS5.xlsx-Table_S9_related_to_Fig5H-Unnamed_466; dmm-18-052290-TableS6.xlsx-Table_S9_related_to_Fig5H-Unnamed_466; dmm-18-052290-TableS7.xlsx-Table_S9_related_to_Fig5H-Unnamed_466; dmm-18-052290-TableS8.xlsx-Table_S9_related_to_Fig5H-Unnamed_466; dmm-18-052290-TableS9.xlsx-Table_S9_related_to_Fig5H-Unnamed_466
Genes (5): DPH1, PFDN1, SFN, SMIM14, TNFRSF11B

Column: dmm-18-052290-TableS5.xlsx-Table_S9_related_to_Fig5H-Unnamed_468; dmm-18-052290-TableS6.xlsx-Table_S9_related_to_Fig5H-Unnamed_468; dmm-18-052290-TableS7.xlsx-Table_S9_related_to_Fig5H-Unnamed_468; dmm-18-052290-TableS8.xlsx-Table_S9_related_to_Fig5H-Unnamed_468; dmm-18-052290-TableS9.xlsx-Table_S9_related_to_Fig5H-Unnamed_468
Genes (5): ABCA1, CLK4, EID2B, SUPT6H, TOPBP1

Column: dmm-18-052290-TableS5.xlsx-Table_S9_related_to_Fig5H-Unnamed_469; dmm-18-052290-TableS6.xlsx-Table_S9_related_to_Fig5H-Unnamed_469; dmm-18-052290-TableS7.xlsx-Table_S9_related_to_Fig5H-Unnamed_469; dmm-18-052290-TableS8.xlsx-Table_S9_related_to_Fig5H-Unnamed_469; dmm-18-052290-TableS9.xlsx-Table_S9_related_to_Fig5H-Unnamed_469
Genes (5): NFIL3, PIGX, RAB34, RAD1, WDR25

Column: dmm-18-052290-TableS5.xlsx-Table_S9_related_to_Fig5H-Unnamed_470; dmm-18-052290-TableS6.xlsx-Table_S9_related_to_Fig5H-Unnamed_470; dmm-18-052290-TableS7.xlsx-Table_S9_related_to_Fig5H-Unnamed_470; dmm-18-052290-TableS8.xlsx-Table_S9_related_to_Fig5H-Unnamed_470; dmm-18-052290-TableS9.xlsx-Table_S9_related_to_Fig5H-Unnamed_470
Genes (5): ABLIM2, PHLDB3, ST8SIA4, TMC1, USP46

Column: dmm-18-052290-TableS5.xlsx-Table_S9_related_to_Fig5H-Unnamed_471; dmm-18-052290-TableS6.xlsx-Table_S9_related_to_Fig5H-Unnamed_471; dmm-18-052290-TableS7.xlsx-Table_S9_related_to_Fig5H-Unnamed_471; dmm-18-052290-TableS8.xlsx-Table_S9_related_to_Fig5H-Unnamed_471; dmm-18-052290-TableS9.xlsx-Table_S9_related_to_Fig5H-Unnamed_471
Genes (5): KDM1B, LRRC37A3, MANBA, METAP1, PCDH12

Column: dmm-18-052290-TableS5.xlsx-Table_S9_related_to_Fig5H-Unnamed_472; dmm-18-052290-TableS6.xlsx-Table_S9_related_to_Fig5H-Unnamed_472; dmm-18-052290-TableS7.xlsx-Table_S9_related_to_Fig5H-Unnamed_472; dmm-18-052290-TableS8.xlsx-Table_S9_related_to_Fig5H-Unnamed_472; dmm-18-052290-TableS9.xlsx-Table_S9_related_to_Fig5H-Unnamed_472
Genes (5): ABHD18, GRIN1, NOAZFP, PTCHD1, SKP1

Column: dmm-18-052290-TableS5.xlsx-Table_S9_related_to_Fig5H-Unnamed_473; dmm-18-052290-TableS6.xlsx-Table_S9_related_to_Fig5H-Unnamed_473; dmm-18-052290-TableS7.xlsx-Table_S9_related_to_Fig5H-Unnamed_473; dmm-18-052290-TableS8.xlsx-Table_S9_related_to_Fig5H-Unnamed_473; dmm-18-052290-TableS9.xlsx-Table_S9_related_to_Fig5H-Unnamed_473
Genes (5): AQP3, CPE, NR3C1, PRSS12, SHMT1

Column: dmm-18-052290-TableS5.xlsx-Table_S9_related_to_Fig5H-Unnamed_474; dmm-18-052290-TableS6.xlsx-Table_S9_related_to_Fig5H-Unnamed_474; dmm-18-052290-TableS7.xlsx-Table_S9_related_to_Fig5H-Unnamed_474; dmm-18-052290-TableS8.xlsx-Table_S9_related_to_Fig5H-Unnamed_474; dmm-18-052290-TableS9.xlsx-Table_S9_related_to_Fig5H-Unnamed_474
Genes (5): ARHGEF40, C5orf15, DPP7, MAP9, WFS1

Column: dmm-18-052290-TableS5.xlsx-Table_S9_related_to_Fig5H-Unnamed_476; dmm-18-052290-TableS6.xlsx-Table_S9_related_to_Fig5H-Unnamed_476; dmm-18-052290-TableS7.xlsx-Table_S9_related_to_Fig5H-Unnamed_476; dmm-18-052290-TableS8.xlsx-Table_S9_related_to_Fig5H-Unnamed_476; dmm-18-052290-TableS9.xlsx-Table_S9_related_to_Fig5H-Unnamed_476
Genes (5): AADAT, ARHGAP42, ENPP6, ERGIC1, MIEF2

Column: dmm-18-052290-TableS5.xlsx-Table_S9_related_to_Fig5H-Unnamed_477; dmm-18-052290-TableS6.xlsx-Table_S9_related_to_Fig5H-Unnamed_477; dmm-18-052290-TableS7.xlsx-Table_S9_related_to_Fig5H-Unnamed_477; dmm-18-052290-TableS8.xlsx-Table_S9_related_to_Fig5H-Unnamed_477; dmm-18-052290-TableS9.xlsx-Table_S9_related_to_Fig5H-Unnamed_477
Genes (5): GPR176, NIM1K, SOD3, TBCCD1, UBLCP1

Column: dmm-18-052290-TableS5.xlsx-Table_S9_related_to_Fig5H-Unnamed_478; dmm-18-052290-TableS6.xlsx-Table_S9_related_to_Fig5H-Unnamed_478; dmm-18-052290-TableS7.xlsx-Table_S9_related_to_Fig5H-Unnamed_478; dmm-18-052290-TableS8.xlsx-Table_S9_related_to_Fig5H-Unnamed_478; dmm-18-052290-TableS9.xlsx-Table_S9_related_to_Fig5H-Unnamed_478
Genes (5): CD86, HGFAC, JUN, RAB8B, SHROOM1

Column: dmm-18-052290-TableS5.xlsx-Table_S9_related_to_Fig5H-Unnamed_479; dmm-18-052290-TableS6.xlsx-Table_S9_related_to_Fig5H-Unnamed_479; dmm-18-052290-TableS7.xlsx-Table_S9_related_to_Fig5H-Unnamed_479; dmm-18-052290-TableS8.xlsx-Table_S9_related_to_Fig5H-Unnamed_479; dmm-18-052290-TableS9.xlsx-Table_S9_related_to_Fig5H-Unnamed_479
Genes (5): DACT2, FAM20C, IKBIP, LRP2BP, NIT2

Column: dmm-18-052290-TableS5.xlsx-Table_S9_related_to_Fig5H-Unnamed_480; dmm-18-052290-TableS6.xlsx-Table_S9_related_to_Fig5H-Unnamed_480; dmm-18-052290-TableS7.xlsx-Table_S9_related_to_Fig5H-Unnamed_480; dmm-18-052290-TableS8.xlsx-Table_S9_related_to_Fig5H-Unnamed_480; dmm-18-052290-TableS9.xlsx-Table_S9_related_to_Fig5H-Unnamed_480
Genes (5): ALS2CL, BCHE, GABRB3, SAP30L, ZBTB16

Column: dmm-18-052290-TableS5.xlsx-Table_S9_related_to_Fig5H-Unnamed_481; dmm-18-052290-TableS6.xlsx-Table_S9_related_to_Fig5H-Unnamed_481; dmm-18-052290-TableS7.xlsx-Table_S9_related_to_Fig5H-Unnamed_481; dmm-18-052290-TableS8.xlsx-Table_S9_related_to_Fig5H-Unnamed_481; dmm-18-052290-TableS9.xlsx-Table_S9_related_to_Fig5H-Unnamed_481
Genes (5): HCN1, PCBD1, PDCD10, RNF212, VWA5A

Column: dmm-18-052290-TableS5.xlsx-Table_S9_related_to_Fig5H-Unnamed_482; dmm-18-052290-TableS6.xlsx-Table_S9_related_to_Fig5H-Unnamed_482; dmm-18-052290-TableS7.xlsx-Table_S9_related_to_Fig5H-Unnamed_482; dmm-18-052290-TableS8.xlsx-Table_S9_related_to_Fig5H-Unnamed_482; dmm-18-052290-TableS9.xlsx-Table_S9_related_to_Fig5H-Unnamed_482
Genes (5): NEUROD6, OSBP, OTOS, SNX4, WBP1L

Column: dmm-18-052290-TableS5.xlsx-Table_S9_related_to_Fig5H-Unnamed_483; dmm-18-052290-TableS6.xlsx-Table_S9_related_to_Fig5H-Unnamed_483; dmm-18-052290-TableS7.xlsx-Table_S9_related_to_Fig5H-Unnamed_483; dmm-18-052290-TableS8.xlsx-Table_S9_related_to_Fig5H-Unnamed_483; dmm-18-052290-TableS9.xlsx-Table_S9_related_to_Fig5H-Unnamed_483
Genes (5): CHORDC1, CSRNP3, FRMD4B, GPR85, TMEM100

Column: dmm-18-052290-TableS5.xlsx-Table_S9_related_to_Fig5H-Unnamed_484; dmm-18-052290-TableS6.xlsx-Table_S9_related_to_Fig5H-Unnamed_484; dmm-18-052290-TableS7.xlsx-Table_S9_related_to_Fig5H-Unnamed_484; dmm-18-052290-TableS8.xlsx-Table_S9_related_to_Fig5H-Unnamed_484; dmm-18-052290-TableS9.xlsx-Table_S9_related_to_Fig5H-Unnamed_484
Genes (5): FOLR1, PER1, PLXNA1, RELL2, TPP1

Column: dmm-18-052290-TableS5.xlsx-Table_S9_related_to_Fig5H-Unnamed_485; dmm-18-052290-TableS6.xlsx-Table_S9_related_to_Fig5H-Unnamed_485; dmm-18-052290-TableS7.xlsx-Table_S9_related_to_Fig5H-Unnamed_485; dmm-18-052290-TableS8.xlsx-Table_S9_related_to_Fig5H-Unnamed_485; dmm-18-052290-TableS9.xlsx-Table_S9_related_to_Fig5H-Unnamed_485
Genes (5): ALOXE3, ARHGEF17, CSPG5, TEX47, WEE1

Column: dmm-18-052290-TableS5.xlsx-Table_S9_related_to_Fig5H-Unnamed_487; dmm-18-052290-TableS6.xlsx-Table_S9_related_to_Fig5H-Unnamed_487; dmm-18-052290-TableS7.xlsx-Table_S9_related_to_Fig5H-Unnamed_487; dmm-18-052290-TableS8.xlsx-Table_S9_related_to_Fig5H-Unnamed_487; dmm-18-052290-TableS9.xlsx-Table_S9_related_to_Fig5H-Unnamed_487
Genes (5): ALOX12B, DNAH1, GALNT18, OXR1, ZCCHC18

Column: dmm-18-052290-TableS5.xlsx-Table_S9_related_to_Fig5H-Unnamed_488; dmm-18-052290-TableS6.xlsx-Table_S9_related_to_Fig5H-Unnamed_488; dmm-18-052290-TableS7.xlsx-Table_S9_related_to_Fig5H-Unnamed_488; dmm-18-052290-TableS8.xlsx-Table_S9_related_to_Fig5H-Unnamed_488; dmm-18-052290-TableS9.xlsx-Table_S9_related_to_Fig5H-Unnamed_488
Genes (5): HTR1D, PCLAF, PDP1, SLC1A2, TTL

Column: dmm-18-052290-TableS5.xlsx-Table_S9_related_to_Fig5H-Unnamed_489; dmm-18-052290-TableS6.xlsx-Table_S9_related_to_Fig5H-Unnamed_489; dmm-18-052290-TableS7.xlsx-Table_S9_related_to_Fig5H-Unnamed_489; dmm-18-052290-TableS8.xlsx-Table_S9_related_to_Fig5H-Unnamed_489; dmm-18-052290-TableS9.xlsx-Table_S9_related_to_Fig5H-Unnamed_489
Genes (5): ALOX15B, KCNIP3, MDK, NUDT2, SMAD3

Column: dmm-18-052290-TableS5.xlsx-Table_S9_related_to_Fig5H-Unnamed_490; dmm-18-052290-TableS6.xlsx-Table_S9_related_to_Fig5H-Unnamed_490; dmm-18-052290-TableS7.xlsx-Table_S9_related_to_Fig5H-Unnamed_490; dmm-18-052290-TableS8.xlsx-Table_S9_related_to_Fig5H-Unnamed_490; dmm-18-052290-TableS9.xlsx-Table_S9_related_to_Fig5H-Unnamed_490
Genes (5): CCDC178, CD81, DIRAS2, DNAJC27, MCFD2

Column: dmm-18-052290-TableS5.xlsx-Table_S9_related_to_Fig5H-Unnamed_491; dmm-18-052290-TableS6.xlsx-Table_S9_related_to_Fig5H-Unnamed_491; dmm-18-052290-TableS7.xlsx-Table_S9_related_to_Fig5H-Unnamed_491; dmm-18-052290-TableS8.xlsx-Table_S9_related_to_Fig5H-Unnamed_491; dmm-18-052290-TableS9.xlsx-Table_S9_related_to_Fig5H-Unnamed_491
Genes (5): ACSF2, ACVR1, ANKS6, KCTD2, SLC35F2

Column: dmm-18-052290-TableS5.xlsx-Table_S9_related_to_Fig5H-Unnamed_492; dmm-18-052290-TableS6.xlsx-Table_S9_related_to_Fig5H-Unnamed_492; dmm-18-052290-TableS7.xlsx-Table_S9_related_to_Fig5H-Unnamed_492; dmm-18-052290-TableS8.xlsx-Table_S9_related_to_Fig5H-Unnamed_492; dmm-18-052290-TableS9.xlsx-Table_S9_related_to_Fig5H-Unnamed_492
Genes (5): CDK12, FNDC4, GPR137C, STRBP, VWF

Column: dmm-18-052290-TableS5.xlsx-Table_S9_related_to_Fig5H-Unnamed_493; dmm-18-052290-TableS6.xlsx-Table_S9_related_to_Fig5H-Unnamed_493; dmm-18-052290-TableS7.xlsx-Table_S9_related_to_Fig5H-Unnamed_493; dmm-18-052290-TableS8.xlsx-Table_S9_related_to_Fig5H-Unnamed_493; dmm-18-052290-TableS9.xlsx-Table_S9_related_to_Fig5H-Unnamed_493
Genes (5): ACAA2, CFL2, FKRP, SYT10, TLX2

Column: dmm-18-052290-TableS5.xlsx-Table_S9_related_to_Fig5H-Unnamed_494; dmm-18-052290-TableS6.xlsx-Table_S9_related_to_Fig5H-Unnamed_494; dmm-18-052290-TableS7.xlsx-Table_S9_related_to_Fig5H-Unnamed_494; dmm-18-052290-TableS8.xlsx-Table_S9_related_to_Fig5H-Unnamed_494; dmm-18-052290-TableS9.xlsx-Table_S9_related_to_Fig5H-Unnamed_494
Genes (5): CYP2S1, LIN7A, PHYHIPL, RTN4, SLC26A11

Column: dmm-18-052290-TableS5.xlsx-Table_S9_related_to_Fig5H-Unnamed_495; dmm-18-052290-TableS6.xlsx-Table_S9_related_to_Fig5H-Unnamed_495; dmm-18-052290-TableS7.xlsx-Table_S9_related_to_Fig5H-Unnamed_495; dmm-18-052290-TableS8.xlsx-Table_S9_related_to_Fig5H-Unnamed_495; dmm-18-052290-TableS9.xlsx-Table_S9_related_to_Fig5H-Unnamed_495
Genes (5): CCDC88A, KRT18, PKNOX2, RAB3IL1, SGSH

Column: dmm-18-052290-TableS5.xlsx-Table_S9_related_to_Fig5H-Unnamed_496; dmm-18-052290-TableS6.xlsx-Table_S9_related_to_Fig5H-Unnamed_496; dmm-18-052290-TableS7.xlsx-Table_S9_related_to_Fig5H-Unnamed_496; dmm-18-052290-TableS8.xlsx-Table_S9_related_to_Fig5H-Unnamed_496; dmm-18-052290-TableS9.xlsx-Table_S9_related_to_Fig5H-Unnamed_496
Genes (5): ACSS3, FTH1, KLHDC2, MRPL19, RNF41

Column: dmm-18-052290-TableS5.xlsx-Table_S9_related_to_Fig5H-Unnamed_497; dmm-18-052290-TableS6.xlsx-Table_S9_related_to_Fig5H-Unnamed_497; dmm-18-052290-TableS7.xlsx-Table_S9_related_to_Fig5H-Unnamed_497; dmm-18-052290-TableS8.xlsx-Table_S9_related_to_Fig5H-Unnamed_497; dmm-18-052290-TableS9.xlsx-Table_S9_related_to_Fig5H-Unnamed_497
Genes (5): DRGX, LANCL1, LTA4H, SLC2A4, SLC3A2

Column: dmm-18-052290-TableS5.xlsx-Table_S9_related_to_Fig5H-Unnamed_498; dmm-18-052290-TableS6.xlsx-Table_S9_related_to_Fig5H-Unnamed_498; dmm-18-052290-TableS7.xlsx-Table_S9_related_to_Fig5H-Unnamed_498; dmm-18-052290-TableS8.xlsx-Table_S9_related_to_Fig5H-Unnamed_498; dmm-18-052290-TableS9.xlsx-Table_S9_related_to_Fig5H-Unnamed_498
Genes (5): ALDH2, KCTD6, KIAA2012, PECR, VDAC2

Column: dmm-18-052290-TableS5.xlsx-Table_S9_related_to_Fig5H-Unnamed_499; dmm-18-052290-TableS6.xlsx-Table_S9_related_to_Fig5H-Unnamed_499; dmm-18-052290-TableS7.xlsx-Table_S9_related_to_Fig5H-Unnamed_499; dmm-18-052290-TableS8.xlsx-Table_S9_related_to_Fig5H-Unnamed_499; dmm-18-052290-TableS9.xlsx-Table_S9_related_to_Fig5H-Unnamed_499
Genes (5): ACOX2, ENDOU, LIMK2, LRTM2, USP34

Column: dmm-18-052290-TableS5.xlsx-Table_S9_related_to_Fig5H-Unnamed_500; dmm-18-052290-TableS6.xlsx-Table_S9_related_to_Fig5H-Unnamed_500; dmm-18-052290-TableS7.xlsx-Table_S9_related_to_Fig5H-Unnamed_500; dmm-18-052290-TableS8.xlsx-Table_S9_related_to_Fig5H-Unnamed_500; dmm-18-052290-TableS9.xlsx-Table_S9_related_to_Fig5H-Unnamed_500
Genes (5): FAM107A, LARP6, RESP18, TXNDC9, VDR

Column: dmm-18-052290-TableS5.xlsx-Table_S9_related_to_Fig5H-Unnamed_501; dmm-18-052290-TableS6.xlsx-Table_S9_related_to_Fig5H-Unnamed_501; dmm-18-052290-TableS7.xlsx-Table_S9_related_to_Fig5H-Unnamed_501; dmm-18-052290-TableS8.xlsx-Table_S9_related_to_Fig5H-Unnamed_501; dmm-18-052290-TableS9.xlsx-Table_S9_related_to_Fig5H-Unnamed_501
Genes (5): CLMP, GNLY, RFC5, TAP1, WBP2NL

Column: dmm-18-052290-TableS5.xlsx-Table_S9_related_to_Fig5H-Unnamed_503; dmm-18-052290-TableS6.xlsx-Table_S9_related_to_Fig5H-Unnamed_503; dmm-18-052290-TableS7.xlsx-Table_S9_related_to_Fig5H-Unnamed_503; dmm-18-052290-TableS8.xlsx-Table_S9_related_to_Fig5H-Unnamed_503; dmm-18-052290-TableS9.xlsx-Table_S9_related_to_Fig5H-Unnamed_503
Genes (5): CHPT1, CYB5R2, FHL2, RAB31, RFLNB

Column: dmm-18-052290-TableS5.xlsx-Table_S9_related_to_Fig5H-Unnamed_504; dmm-18-052290-TableS6.xlsx-Table_S9_related_to_Fig5H-Unnamed_504; dmm-18-052290-TableS7.xlsx-Table_S9_related_to_Fig5H-Unnamed_504; dmm-18-052290-TableS8.xlsx-Table_S9_related_to_Fig5H-Unnamed_504; dmm-18-052290-TableS9.xlsx-Table_S9_related_to_Fig5H-Unnamed_504
Genes (5): IDH3A, NT5DC3, STAT3, TTC32, UXS1

Column: dmm-18-052290-TableS5.xlsx-Table_S9_related_to_Fig5H-Unnamed_505; dmm-18-052290-TableS6.xlsx-Table_S9_related_to_Fig5H-Unnamed_505; dmm-18-052290-TableS7.xlsx-Table_S9_related_to_Fig5H-Unnamed_505; dmm-18-052290-TableS8.xlsx-Table_S9_related_to_Fig5H-Unnamed_505; dmm-18-052290-TableS9.xlsx-Table_S9_related_to_Fig5H-Unnamed_505
Genes (5): CENPN, CXXC4, DNAH2, PASK, RFX4

Column: dmm-18-052290-TableS5.xlsx-Table_S9_related_to_Fig5H-Unnamed_506; dmm-18-052290-TableS6.xlsx-Table_S9_related_to_Fig5H-Unnamed_506; dmm-18-052290-TableS7.xlsx-Table_S9_related_to_Fig5H-Unnamed_506; dmm-18-052290-TableS8.xlsx-Table_S9_related_to_Fig5H-Unnamed_506; dmm-18-052290-TableS9.xlsx-Table_S9_related_to_Fig5H-Unnamed_506
Genes (5): ACTG1, BIRC6, BTN3A3, PRKCB, TNIP2

Column: dmm-18-052290-TableS5.xlsx-Table_S9_related_to_Fig5H-Unnamed_507; dmm-18-052290-TableS6.xlsx-Table_S9_related_to_Fig5H-Unnamed_507; dmm-18-052290-TableS7.xlsx-Table_S9_related_to_Fig5H-Unnamed_507; dmm-18-052290-TableS8.xlsx-Table_S9_related_to_Fig5H-Unnamed_507; dmm-18-052290-TableS9.xlsx-Table_S9_related_to_Fig5H-Unnamed_507
Genes (5): CLPX, DSE, PXDC1, STRN, VPS33B

Column: dmm-18-052290-TableS5.xlsx-Table_S9_related_to_Fig5H-Unnamed_508; dmm-18-052290-TableS6.xlsx-Table_S9_related_to_Fig5H-Unnamed_508; dmm-18-052290-TableS7.xlsx-Table_S9_related_to_Fig5H-Unnamed_508; dmm-18-052290-TableS8.xlsx-Table_S9_related_to_Fig5H-Unnamed_508; dmm-18-052290-TableS9.xlsx-Table_S9_related_to_Fig5H-Unnamed_508
Genes (5): CACNG2, NIPSNAP1, NTSR2, TPD52L1, TRAK2

Column: dmm-18-052290-TableS5.xlsx-Table_S9_related_to_Fig5H-Unnamed_509; dmm-18-052290-TableS6.xlsx-Table_S9_related_to_Fig5H-Unnamed_509; dmm-18-052290-TableS7.xlsx-Table_S9_related_to_Fig5H-Unnamed_509; dmm-18-052290-TableS8.xlsx-Table_S9_related_to_Fig5H-Unnamed_509; dmm-18-052290-TableS9.xlsx-Table_S9_related_to_Fig5H-Unnamed_509
Genes (5): CMSS1, RIPOR2, STK32A, STX3, TIA1

Column: dmm-18-052290-TableS5.xlsx-Table_S9_related_to_Fig5H-Unnamed_510; dmm-18-052290-TableS6.xlsx-Table_S9_related_to_Fig5H-Unnamed_510; dmm-18-052290-TableS7.xlsx-Table_S9_related_to_Fig5H-Unnamed_510; dmm-18-052290-TableS8.xlsx-Table_S9_related_to_Fig5H-Unnamed_510; dmm-18-052290-TableS9.xlsx-Table_S9_related_to_Fig5H-Unnamed_510
Genes (5): DHCR24, MAPK14, SCN9A, SLC27A4, SOCS3

Column: dmm-18-052290-TableS5.xlsx-Table_S9_related_to_Fig5H-Unnamed_511; dmm-18-052290-TableS6.xlsx-Table_S9_related_to_Fig5H-Unnamed_511; dmm-18-052290-TableS7.xlsx-Table_S9_related_to_Fig5H-Unnamed_511; dmm-18-052290-TableS8.xlsx-Table_S9_related_to_Fig5H-Unnamed_511; dmm-18-052290-TableS9.xlsx-Table_S9_related_to_Fig5H-Unnamed_511
Genes (5): CERCAM, SDC2, SIGIRR, SOD2, TMEM59

Column: dmm-18-052290-TableS5.xlsx-Table_S9_related_to_Fig5H-Unnamed_512; dmm-18-052290-TableS6.xlsx-Table_S9_related_to_Fig5H-Unnamed_512; dmm-18-052290-TableS7.xlsx-Table_S9_related_to_Fig5H-Unnamed_512; dmm-18-052290-TableS8.xlsx-Table_S9_related_to_Fig5H-Unnamed_512; dmm-18-052290-TableS9.xlsx-Table_S9_related_to_Fig5H-Unnamed_512
Genes (5): AGPAT2, CD83, ICMT, IRGQ, ZNF74

Column: dmm-18-052290-TableS5.xlsx-Table_S9_related_to_Fig5H-Unnamed_513; dmm-18-052290-TableS6.xlsx-Table_S9_related_to_Fig5H-Unnamed_513; dmm-18-052290-TableS7.xlsx-Table_S9_related_to_Fig5H-Unnamed_513; dmm-18-052290-TableS8.xlsx-Table_S9_related_to_Fig5H-Unnamed_513; dmm-18-052290-TableS9.xlsx-Table_S9_related_to_Fig5H-Unnamed_513
Genes (5): LIMS1, RAB4B, RBM11, STXBP3, VNN2

Column: dmm-18-052290-TableS5.xlsx-Table_S9_related_to_Fig5H-Unnamed_514; dmm-18-052290-TableS6.xlsx-Table_S9_related_to_Fig5H-Unnamed_514; dmm-18-052290-TableS7.xlsx-Table_S9_related_to_Fig5H-Unnamed_514; dmm-18-052290-TableS8.xlsx-Table_S9_related_to_Fig5H-Unnamed_514; dmm-18-052290-TableS9.xlsx-Table_S9_related_to_Fig5H-Unnamed_514
Genes (5): ACOT13, CHAF1A, HGS, TACR3, WDR77

Column: dmm-18-052290-TableS5.xlsx-Table_S9_related_to_Fig5H-Unnamed_515; dmm-18-052290-TableS6.xlsx-Table_S9_related_to_Fig5H-Unnamed_515; dmm-18-052290-TableS7.xlsx-Table_S9_related_to_Fig5H-Unnamed_515; dmm-18-052290-TableS8.xlsx-Table_S9_related_to_Fig5H-Unnamed_515; dmm-18-052290-TableS9.xlsx-Table_S9_related_to_Fig5H-Unnamed_515
Genes (5): DLGAP3, GMNN, PRKG1, RILP, TRIM56

Column: dmm-18-052290-TableS5.xlsx-Table_S9_related_to_Fig5H-Unnamed_516; dmm-18-052290-TableS6.xlsx-Table_S9_related_to_Fig5H-Unnamed_516; dmm-18-052290-TableS7.xlsx-Table_S9_related_to_Fig5H-Unnamed_516; dmm-18-052290-TableS8.xlsx-Table_S9_related_to_Fig5H-Unnamed_516; dmm-18-052290-TableS9.xlsx-Table_S9_related_to_Fig5H-Unnamed_516
Genes (5): ARHGEF2, KCNIP4, NR2E1, OTUB1, TOR1AIP2

Column: dmm-18-052290-TableS5.xlsx-Table_S9_related_to_Fig5H-Unnamed_517; dmm-18-052290-TableS6.xlsx-Table_S9_related_to_Fig5H-Unnamed_517; dmm-18-052290-TableS7.xlsx-Table_S9_related_to_Fig5H-Unnamed_517; dmm-18-052290-TableS8.xlsx-Table_S9_related_to_Fig5H-Unnamed_517; dmm-18-052290-TableS9.xlsx-Table_S9_related_to_Fig5H-Unnamed_517
Genes (5): CHD3, IVNS1ABP, LMBRD1, RASA3, SLC16A10

Column: dmm-18-052290-TableS5.xlsx-Table_S9_related_to_Fig5H-Unnamed_518; dmm-18-052290-TableS6.xlsx-Table_S9_related_to_Fig5H-Unnamed_518; dmm-18-052290-TableS7.xlsx-Table_S9_related_to_Fig5H-Unnamed_518; dmm-18-052290-TableS8.xlsx-Table_S9_related_to_Fig5H-Unnamed_518; dmm-18-052290-TableS9.xlsx-Table_S9_related_to_Fig5H-Unnamed_518
Genes (5): AGMAT, CCND3, FAM161A, PDHB, PRELID2

Column: dmm-18-052290-TableS5.xlsx-Table_S9_related_to_Fig5H-Unnamed_519; dmm-18-052290-TableS6.xlsx-Table_S9_related_to_Fig5H-Unnamed_519; dmm-18-052290-TableS7.xlsx-Table_S9_related_to_Fig5H-Unnamed_519; dmm-18-052290-TableS8.xlsx-Table_S9_related_to_Fig5H-Unnamed_519; dmm-18-052290-TableS9.xlsx-Table_S9_related_to_Fig5H-Unnamed_519
Genes (5): DEGS2, MAGEE2, OLFML3, SMAD1, VEGFA

Column: dmm-18-052290-TableS5.xlsx-Table_S9_related_to_Fig5H-Unnamed_520; dmm-18-052290-TableS6.xlsx-Table_S9_related_to_Fig5H-Unnamed_520; dmm-18-052290-TableS7.xlsx-Table_S9_related_to_Fig5H-Unnamed_520; dmm-18-052290-TableS8.xlsx-Table_S9_related_to_Fig5H-Unnamed_520; dmm-18-052290-TableS9.xlsx-Table_S9_related_to_Fig5H-Unnamed_520
Genes (5): AKAP13, CDC40, GHR, MT1X, PHTF1

Column: dmm-18-052290-TableS5.xlsx-Table_S9_related_to_Fig5H-Unnamed_521; dmm-18-052290-TableS6.xlsx-Table_S9_related_to_Fig5H-Unnamed_521; dmm-18-052290-TableS7.xlsx-Table_S9_related_to_Fig5H-Unnamed_521; dmm-18-052290-TableS8.xlsx-Table_S9_related_to_Fig5H-Unnamed_521; dmm-18-052290-TableS9.xlsx-Table_S9_related_to_Fig5H-Unnamed_521
Genes (5): CHST11, HR, KIF21B, MAGED4B, MRPS30

Column: dmm-18-052290-TableS5.xlsx-Table_S9_related_to_Fig5H-Unnamed_522; dmm-18-052290-TableS6.xlsx-Table_S9_related_to_Fig5H-Unnamed_522; dmm-18-052290-TableS7.xlsx-Table_S9_related_to_Fig5H-Unnamed_522; dmm-18-052290-TableS8.xlsx-Table_S9_related_to_Fig5H-Unnamed_522; dmm-18-052290-TableS9.xlsx-Table_S9_related_to_Fig5H-Unnamed_522
Genes (5): LGI3, LOX, TSNAX, ZNF217, ZNF385C
